Paper: PMC4935907
Source: Rummagene, which extracts columns of genes from supplementary tables. Genes are given as human symbols even where the study used another organism, and not in the table's order.

Column: OMCL2016-8173876.nxml--Groups; OMCL2016-8173876.nxml--Unnamed_0
Caption: The results of the serum biochemical analysis are shown in **Table 6**  Serum biochemical parameters (U/L) of rats treated with a hypercholesterolemic diet and E. edulisG1G2G3G4G5G6G7
Genes (6): MSH5, GPANK1, C6orf47, BAG6, PRB3, CLIC1
